Gene lists read by software from the paper's tables and supplementary files (Rummagene). Names were converted to human gene symbols, whatever the organism studied; row order is not kept.

Genes (5): PI3, SERPINA4, SERPINB1, SERPINB5, SERPINB6
Column: 41598_2024_Article_82382.nxml-Table_4-Algorithms; 41598_2024_Article_82382.nxml-Table_8-Unnamed_0

Paper: PMC11699151
